Paper: PMC8844066
Gene lists read by software from the paper's tables and supplementary files (Rummagene). Names were converted to human gene symbols, whatever the organism studied; row order is not kept.

Column: 41421_2021_366_MOESM3_ESM.xlsx-differentially_methylated_genes-Gene_name
Caption: in each patient via stringent filtering criterion (see “Materials and methods” and Supplementary Table **S2**)  Supplementary Table S2
Genes (1437): A1BG, AADACL4, AARD, ABCC8, ABHD12B, ACAN, ACOT12, ACSS3, ACTA1, ACTL6B, ACTN2, ACTRT2, ADAM12, ADAM19, ADAM23, ADAM32, ADAMTS1, ADAMTS10, ADAMTS12, ADAMTS14, ADAMTS16, ADAMTS17, ADAMTS18, ADAMTS2, ADAMTS20, ADAMTS5, ADAMTSL3, ADARB2, ADCY1, ADCY2, ADCY4, ADCY5, ADCY8, ADCYAP1, ADCYAP1R1, ADD2, ADGRV1, ADHFE1, ADRA1A, ADRA1B, ADRA1D, ADRB3, AEBP1, AGBL4, AGTR1, AJAP1, AKAIN1, ALDH1A2, ALDH1A3, ALK, ALKAL1, ALOX12, ALOX15, ALOX15B, ALX1, ALX4, AMPH, AMZ1, ANGPTL2, ANK1, ANKK1, ANKRD18B, ANKRD30B, ANKRD30BL, ANKRD34B, ANKRD34C, ANKRD45, ANKRD60, ANPEP, ANXA8L1, AOX1, APBA2, APCDD1L, APOBEC3A, APOBEC3A_B, APOBR, ARHGAP20, ARHGAP36, ARHGAP6, ARHGEF26, ARK2C, ARMC3, ARMCX1, ARPP21, ARX, ASCL1, ASCL2, ASIC2, ASTN1, ASTN2, ASXL3, ATP10A, ATP2B3, ATP4A, ATP8A2, ATRNL1, AUTS2, AZU1, B3GAT1, B3GAT2, B4GALNT2, B4GALNT4, BAALC, BAG2, BAIAP3, BARHL1, BARHL2, BARX1, BCAN, BCAT1, BDNF, BEND4, BEND6, BEX1, BFSP2, BGLAP, BHLHE22, BHLHE23, BICC1, BLK, BLMH, BMP3, BMP7, BMPER, BNC1, BNC2, BNIP3, BOC, BOLL, BPIFB1, BPIFB2, BRINP1, BRINP2, BRINP3, BSX, BTG4, C10orf53, C11orf87, C11orf96, C12orf42, C12orf56, C14orf132, C14orf39, C16orf96, C17orf107, C19orf18, C1QL2, C1QTNF12, C1orf87, C1orf94, C5AR1, C8orf34, C8orf88, C9orf50, CA10, CA3, CA4, CA7, CABP2, CABP7, CACNA1A, CACNA1B, CACNA1C, CACNA1E, CACNA1H, CACNA2D3, CACNB2, CACNG3, CACNG8, CADM1, CADM2, CADM3, CADPS, CALCA, CALCB, CALHM3, CALN1, CAMK4, CAMKV, CAPN11, CARTPT, CBLN4, CBS, CCBE1, CCDC178, CCDC190, CCDC27, CCDC63, CCN6, CCNA1, CCND2, CD207, CD38, CD70, CDCA7L, CDH11, CDH13, CDH2, CDH4, CDH7, CDH8, CDHR1, CDIP1, CDK5R2, CDO1, CDX1, CDX4, CERS3, CERS4, CFAP299, CFAP46, CFAP74, CFAP90, CHAT, CHGA, CHL1, CHP2, CHRM2, CHRNA4, CHST10, CHST3, CHST6, CHST8, CHST9, CHSY3, CIDEA, CKB, CLDN11, CLDN18, CLDN3, CLEC18C, CLEC2L, CLSTN2, CLVS1, CLXN, CMTM2, CNIH3, CNKSR2, CNMD, CNR1, CNRIP1, CNTN1, CNTN4, CNTN5, CNTNAP2, CNTNAP5, COL11A1, COL14A1, COL15A1, COL18A1, COL23A1, COL24A1, COL25A1, COL2A1, COL4A1, COL4A2, COL5A1, COL6A2, COLEC12, COMP, CORO2B, CPA6, CPAMD8, CPE, CPEB1, CPLX2, CPXM1, CR1, CR1L, CRHR1, CRISPLD1, CRMP1, CRTAC1, CSMD1, CSMD2, CSPG5, CTNNA2, CTNND2, CTXN2, CTXND1, CUX2, CWH43, CXCL6, CYP7B1, CYYR1, DAB1, DACH2, DBH, DBX1, DBX2, DCAF12L1, DCAF12L2, DCDC2C, DCHS1, DCLK1, DCLK2, DDI1, DDIT4L, DDX25, DENND2A, DES, DEUP1, DGKI, DGKK, DIO3, DIPK1B, DISP3, DKK2, DLEC1, DLEU7, DLGAP1, DLGAP2, DLGAP3, DLK1, DLX1, DLX5, DLX6, DMRT1, DMRT2, DMRT3, DMRTA2, DNAH11, DNAH14, DNAH8, DNAH9, DNER, DNM3, DOCK10, DOCK2, DOK6, DPP6, DPY19L2, DPYS, DPYSL4, DPYSL5, DRD1, DRD2, DRD5, DRGX, DSC3, DST, DUSP26, DUSP29, DUSP5, DYDC1, DYNLRB2, DYNLT5, DZIP1, EBF2, EBF3, ECEL1, EDIL3, EDNRA, EFEMP1, EGFLAM, EGR2, EHD3, EID3, EIF4E1B, ELAVL2, ELAVL3, ELAVL4, ELMO1, ELOVL2, ELOVL4, EMILIN2, EMILIN3, EMX2, EN1, EN2, EOMES, EPB41L3, EPHA3, EPHA5, EPHA6, EPHA8, EPHX3, EPO, EPS8L3, ERBB4, ESX1, EVC, EVX1, EVX2, EXOC3L2, EYA4, FAM133A, FAM135B, FAM162B, FAM163A, FAM181B, FAM184B, FAM20A, FAM25A, FAM43B, FBLIM1, FBLL1, FBLN1, FBLN2, FBN1, FBN2, FBXL2, FBXL7, FBXO39, FBXO41, FCN1, FERD3L, FEZ1, FGF10, FGF12, FGF2, FGF3, FGF4, FGF5, FIBIN, FIGLA, FIGN, FLI1, FLRT2, FLT1, FLT3, FMN2, FNDC1, FOXB1, FOXB2, FOXC2, FOXD3, FOXE1, FOXG1, FOXI2, FOXI3, FOXL2, FOXL2NB, FOXP2, FREM3, FRMPD4, FRRS1L, FSIP2, FSTL4, FURIN, FUT9, FZD10, FZD9, GABBR2, GABRA2, GABRA5, GABRB2, GABRB3, GABRD, GABRG3, GABRP, GABRQ, GAD2, GAL, GAL3ST3, GALNT13, GALNT17, GALNT9, GALNTL6, GALR1, GALR2, GAS7, GATA2, GATA3, GATA5, GBX2, GCM2, GDF10, GDF6, GDF7, GDNF, GDPD3, GFPT2, GFRA1, GFRA2, GFRA3, GH2, GHSR, GIPC3, GJC2, GJD2, GLB1L3, GLDC, GLI3, GLIPR1L1, GLRA1, GLRB, GLT1D1, GLT8D2, GNAO1, GNB3, GNB4, GNG4, GPC5, GPR101, GPR12, GPR139, GPR143, GPR15LG, GPR26, GPR27, GPR37, GPR61, GPR78, GPR83, GPRASP1, GPX3, GPX7, GREM1, GRIA2, GRIA4, GRID1, GRIK1, GRIK3, GRIN1, GRIN2A, GRIN2B, GRIN3A, GRM1, GRM2, GRM5, GRM6, GRM7, GRM8, GSC2, GSG1L, GSTM2, GSX1, GUCY1A2, GUCY1B1, GUCY2D, GYPC, H2BC9, H3C12, H3C7, H3C8, HAND1, HAND2, HBM, HBQ1, HCK, HCN1, HCRTR2, HDGFL3, HECW1, HECW2, HEYL, HHIP, HHIPL1, HMCN2, HMGCLL1, HMX1, HMX2, HMX3, HOATZ, HOXA1, HOXA11, HOXA13, HOXA2, HOXA4, HOXA5, HOXA6, HOXA7, HOXA9, HOXB4, HOXB5, HOXB8, HOXC11, HOXC12, HOXC13, HOXC9, HOXD1, HOXD10, HOXD11, HOXD12, HOXD13, HOXD3, HOXD4, HOXD8, HOXD9, HPCA, HPSE2, HRC, HRH2, HS3ST2, HS3ST3A1, HS3ST3B1, HS3ST4, HSPB3, HTR1A, HTR1E, HTR2C, HTR5A, HYAL4, HYDIN, ID4, IFNL2, IGF2BP1, IGFBP1, IGFBP2, IGFBP3, IGFBP7, IGLON5, IGSF21, IGSF23, IGSF5, IKZF1, IL12RB2, IL16, IL27, INA, INSM2, INSYN2A, IQSEC3, IRF4, IRX1, IRX2, IRX3, IRX4, IRX6, ISL1, ITGA11, ITGA4, ITGA8, ITIH5, JAKMIP1, JAKMIP3, KALRN, KANK4, KAZN, KCNA1, KCNA3, KCNA4, KCNA5, KCNA6, KCNA7, KCNB2, KCNC2, KCND2, KCNH5, KCNH7, KCNIP4, KCNJ12, KCNJ2, KCNJ6, KCNK12, KCNK18, KCNK9, KCNMA1, KCNN2, KCNQ3, KCNQ5, KCNS3, KCNT2, KCNV1, KCTD8, KDR, KHDRBS2, KIAA1217, KIAA1586, KIF19, KIF26A, KIF2B, KIF5C, KIR2DL3, KIRREL3, KIT, KL, KLF1, KLF8, KLHDC8A, KLHL34, KLK3, KLRG2, KRABD3, KRT72, KRTAP5-9, KRTDAP, L1TD1, LAMA1, LAMA2, LAMC3, LAT, LAYN, LBX1, LCE4A, LCTL, LDHB, LDOC1, LEP, LHCGR, LHFPL3, LHFPL4, LHX1, LHX2, LHX3, LHX5, LHX8, LIN28A, LIN7A, LINGO2, LINGO3, LMO1, LMX1A, LOC728392, LPAR3, LPL, LRCH2, LRFN5, LRMDA, LRP12, LRP2, LRRC10B, LRRC24, LRRC30, LRRC38, LRRC3B, LRRC63, LRRC9, LRRK2, LRRTM1, LRTM2, LTB4R, LTBP2, LVRN, LY6H, LYPD5, M1AP, MAFA, MAGEE2, MAGEH1, MAL, MAP1B, MAP6, MAPK10, MBIP, MCTP1, MDFIC, MDGA2, MEIOB, MEIOC, MEOX2, METTL24, MFAP2, MGAT3, MGAT4D, MICU3, MINAR1, MIXL1, MKX, MMD2, MMP16, MMP17, MMP26, MOS, MPPED1, MPPED2, MSC, MT1HL1, MT4, MTCL3, MTMR7, MTNR1A, MTNR1B, MUC17, MUC2, MUC5AC, MVB12B, MYADM, MYEOV, MYF6, MYLK, MYO3A, MYOD1, MYOG, NALCN, NALF2, NAP1L3, NAT16, NCAM2, NCCRP1, NCR3LG1, NDNF, NDRG4, NECAB1, NEFH, NEFL, NEFM, NELL1, NETO1, NEU1, NEUROD1, NEUROG1, NEXN, NFASC, NGB, NGF, NHSL2, NICOL1, NID1, NID2, NKAIN2, NKAIN4, NKD2, NKX1-1, NKX2-1, NKX2-2, NKX2-3, NKX2-4, NKX2-6, NKX2-8, NKX6-2, NLGN1, NLRP10, NLRP13, NLRP6, NMBR, NME8, NMNAT3, NOL4, NOVA1, NOX4, NPAS4, NPBWR1, NPFFR1, NPFFR2, NPPA, NPTX1, NPTX2, NPY, NPY2R, NPY4R, NPY5R, NR0B1, NR2E1, NRG1, NRG3, NRK, NRN1, NTF3, NTMT1, NTNG1, NTRK2, NTRK3, NTSR1, NUDT11, NUPR2, NWD2, NXNL2, NXPH1, NXPH2, OCA2, OCM2, OGDHL, OLIG1, OLIG2, OLIG3, OPN4, OPRK1, OPRM1, OR10G7, OR10G8, OR11L1, OR13C8, OR2B11, OR2T11, OR51D1, OR52M1, OR5C1, OR7C2, OR9Q2, OSBPL1A, OTOP1, OTP, OTX2, OVCH1, OXTR, P2RX2, P2RY6, PABPC4L, PABPC5, PABPN1L, PADI2, PADI3, PAGE1, PAK5, PALM, PALM2AKAP2, PAQR9, PAX1, PAX3, PAX5, PAX6, PAX7, PAX9, PCDH10, PCDH19, PCDH8, PCDH9, PCDHA10, PCDHA12, PCDHA13, PCDHA2, PCDHA3, PCDHA4, PCDHA7, PCDHA8, PCDHAC1, PCDHAC2, PCDHB1, PCDHB15, PCDHGA10, PCDHGA11, PCDHGA12, PCDHGA2, PCDHGA3, PCDHGA4, PCDHGA5, PCDHGA7, PCDHGB6, PCDHGB7, PCOLCE, PCSK1, PCSK1N, PCSK2, PDE10A, PDE1C, PDE3A, PDE4B, PDE4C, PDE8B, PDPN, PDZD4, PDZRN3, PDZRN4, PECAM1, PENK, PER1, PEX5L, PFN3, PGLYRP1, PHACTR3, PHF21B, PHOX2A, PHYHIP, PHYHIPL, PIEZO2, PIK3R5, PIRT, PKP3, PLA2G7, PLAC9, PLD5, PLEKHG4, PLK5, PLOD2, PLPP4, PLPPR3, PLPPR5, PLXDC2, PLXNA4, PMEPA1, PNMA8A, PNMA8B, PNPLA5, POM121L12, POMC, POPDC1, POPDC3, POTEE, POU2AF1, POU3F3, POU3F4, POU4F1, POU4F2, POU4F3, PPM1E, PPP1R14A, PPP1R16B, PPP4R3C, PRAC1, PRAC2, PRDM11, PRDM12, PRDM13, PRDM14, PRDM2, PRDM5, PRDM6, PREX1, PREX2, PRKCB, PRKD1, PRKG2, PRLHR, PRPH, PRR16, PRR18, PRRG3, PRRX1, PRSS36, PSAT1, PSKH2, PTAFR, PTCHD4, PTF1A, PTGDR, PTGFR, PTPN13, PTPN5, PTPRCAP, PTPRN, PTPRR, PTPRS, PTPRT, PXDN, PYDC1, QRFPR, R3HDML, RAB11FIP4, RAB34, RAB37, RAB39B, RAB6C, RAB6D, RADIL, RANBP17, RASGEF1C, RASGRF1, RASGRF2, RASSF10, RAX, RBFOX1, RBM11, RBM20, RBP3, RCSD1, RDH16, RECK, RELN, RESP18, RET, RFTN1, RFX4, RFX6, RGMA, RGS17, RGS22, RGS6, RIC3, RIMS1, RIMS2, RIMS4, RIN3, RIPPLY2, RNF150, RNF180, RNF217, ROR2, RORA, RORB, RPH3A, RPL39L, RPRM, RPRML, RPS6KA6, RSPH9, RSPO3, RSPO4, RTL8B, RUNDC3B, RUNX1T1, RUNX3, RXFP3, RXFP4, RYR2, RYR3, S100A12, S100P, S1PR3, SAGE1, SALL1, SALL3, SAMD3, SATB2, SCARF2, SCART1, SCUBE1, SCUBE2, SELENOV, SEMA5A, SEMA6B, SEMA6D, SERPINB5, SERTM1, SEZ6L, SFMBT2, SFN, SFRP1, SFRP2, SGIP1, SHE, SHISA6, SHISA9, SHISAL2A, SHISAL2B, SHROOM2, SHROOM4, SIAH3, SIGLEC11, SIGLECL1, SIM1, SIX1, SIX6, SKAP1, SKOR2, SLC10A4, SLC13A5, SLC16A10, SLC16A12, SLC18A2, SLC18A3, SLC22A16, SLC22A17, SLC22A7, SLC24A3, SLC27A2, SLC27A6, SLC32A1, SLC35F1, SLC35F4, SLC38A8, SLC39A4, SLC4A1, SLC5A7, SLC5A8, SLC67A1, SLC6A1, SLC6A11, SLC6A15, SLC6A17, SLC6A19, SLC6A2, SLC6A3, SLC6A5, SLC7A10, SLC7A14, SLC7A9, SLC8A3, SLCO4C1, SLFN11, SLFN13, SLIT2, SLIT3, SLITRK1, SLITRK2, SLITRK3, SLITRK5, SMIM17, SMIM43, SMO, SMOC2, SMTNL2, SNAP91, SNCAIP, SNCB, SNTG1, SNTG2, SNX32, SOHLH2, SORCS1, SORCS3, SOX1, SOX11, SOX14, SOX15, SOX17, SOX3, SOX5, SP8, SP9, SPAG6, SPARC, SPATA3, SPDYE4, SPHKAP, SPINK2, SPMAP2L, SPON1, SPPL2C, SPSB4, SPTBN5, SRD5A2, SRRM4, SST, SSTR2, ST3GAL4, ST6GAL2, ST6GALNAC3, ST6GALNAC5, ST8SIA1, ST8SIA2, ST8SIA3, ST8SIA4, ST8SIA5, ST8SIA6, STAC, STAC2, STC2, STEAP1B, STXBP5L, SUSD5, SYBU, SYN1, SYN3, SYNDIG1, SYNDIG1L, SYT10, SYT14, SYT3, SYT6, SYT9, TAC1, TACR3, TAFA4, TAFA5, TAL1, TBL1Y, TBX15, TBX18, TBX2, TBX20, TBX21, TBX3, TBX4, TBX5, TBXT, TCEAL5, TCEAL6, TCERG1L, TCF15, TCF24, TDRD10, TDRD5, TDRP, TEKT1, TEKTIP1, TFAP2A, TFAP2C, TIAM1, TJP1, TLL1, TLX1, TLX2, TLX3, TM4SF19, TM6SF1, TMEFF2, TMEM130, TMEM132C, TMEM132D, TMEM132E, TMEM168, TMEM178B, TMEM179, TMEM196, TMEM200A, TMEM215, TMEM238L, TMEM255A, TMEM26, TMEM47, TMEM74, TNFAIP2, TNFRSF10C, TNFRSF8, TOX2, TPBGL, TPSD1, TRAK1, TRH, TRIL, TRIM17, TRIM58, TRIM63, TRIM67, TRIM71, TRIM9, TRPA1, TRPC3, TRPC4, TRPC6, TSHZ3, TSPAN11, TSPAN16, TSPAN2, TSPYL5, TSSK1B, TTBK1, TTC28, TTC34, TTC9B, TTYH1, TUBB6, TUNAR, TUT4, TWIST1, TWIST2, UCHL1, UCP1, UGT1A10, ULBP1, ULBP2, UNC5C, UNC5D, UNC80, UNCX, USP17L15, USP17L17, USP51, USP6, UTF1, VANGL2, VAT1L, VAV3, VAX1, VAX2, VCAN, VEGFC, VGLL2, VIPR2, VMO1, VSTM2A, VSTM2B, VSTM4, VSX1, VSX2, VWC2, VWDE, WDR86, WDR97, WIPF1, WNK3, WNT3A, WNT5A, WNT7A, WNT9A, WT1, WTIP, XAGE5, XKR4, ZBTB16, ZBTB8B, ZDBF2, ZDHHC15, ZFP2, ZFP28, ZFP30, ZFP42, ZFP69, ZFP69B, ZFP82, ZFP92, ZFPM2, ZFR2, ZIC1, ZIC3, ZIC4, ZIC5, ZIK1, ZKSCAN7, ZMAT4, ZNF132, ZNF141, ZNF154, ZNF177, ZNF208, ZNF229, ZNF232, ZNF280B, ZNF311, ZNF334, ZNF347, ZNF354C, ZNF382, ZNF385B, ZNF415, ZNF418, ZNF432, ZNF433, ZNF454, ZNF468, ZNF470, ZNF471, ZNF492, ZNF518B, ZNF525, ZNF529, ZNF534, ZNF540, ZNF544, ZNF549, ZNF560, ZNF577, ZNF578, ZNF582, ZNF625, ZNF655, ZNF660, ZNF662, ZNF667, ZNF671, ZNF677, ZNF695, ZNF701, ZNF727, ZNF728, ZNF729, ZNF730, ZNF750, ZNF804A, ZNF804B, ZNF813, ZNF814, ZNF835, ZNF844, ZNF875, ZNF880, ZNF93, ZNF99, ZPBP2, ZSCAN1, ZSCAN18, ZSCAN23, ZSCAN5B, ZSWIM2, ZYG11A

Column: 41421_2021_366_MOESM3_ESM.xlsx-candidate_PDAC_genes-Gene
Caption: in each patient via stringent filtering criterion (see “Materials and methods” and Supplementary Table **S2**)  Supplementary Table S2
Genes (69): ADAMTS5, ADAMTSL3, ANKRD30B, BCAN, BEX1, BNC1, BNIP3, CACNB2, CDH11, CDO1, CLSTN2, CNKSR2, CYYR1, DPP6, ELAVL4, EYA4, FOXC2, FRRS1L, GABRB3, GAD2, GJD2, GPR143, GPRASP1, HAND2, HOXA5, ID4, KCNA3, KCNN2, KIAA1217, MUC5AC, MYEOV, NEFM, NELL1, NPAS4, NPY, NR0B1, NTMT1, PDE3A, PEX5L, PHYHIPL, PIK3R5, PTAFR, PTF1A, PTPRN, RIMS1, RYR2, S100P, SALL1, SFN, SFRP2, SHISA9, SLC39A4, SNTG2, SPAG6, SST, TBX15, TCERG1L, TDRP, TMEM179, TRPC6, TTYH1, TUNAR, UCHL1, VIPR2, ZFP82, ZNF471, ZNF667, ZSCAN1, ZSCAN18

Column: 41421_2021_366_MOESM4_ESM.xlsx-candidate_TFs-Gene
Caption: candidate regulatory TFs potentially promoting or suppressing PDAC tumors (Fig. 5c and Supplementary Table **S3**)  Supplementary Table S3
Genes (108): ARNT, ASCL1, ATF3, BACH1, BACH2, BATF, BCL6, CTCF, CUX1, CUX2, DLX1, DLX2, DLX3, DLX5, E2F3, E2F4, E2F6, EBF1, EBF2, EGR2, EHF, ELF1, ELF3, ELF4, ELF5, ELK1, ELK4, EN1, EPAS1, ESRRB, ESRRG, ETS1, ETV1, ETV2, ETV4, FLI1, FOS, FOSL1, FOSL2, FOXF1, FOXK1, FOXK2, FOXL2, FOXM1, FOXP1, GATA1, GATA2, GATA4, GATA6, HNF1A, HNF1B, HNF4A, HOXA11, HOXB4, HOXC9, JUN, JUNB, KLF1, KLF10, KLF14, KLF3, KLF4, KLF5, KLF6, KLF9, LEF1, LHX1, LHX2, LHX3, LHX9, MAFA, MAFB, MAFK, MYB, MYF5, MYOD1, NEUROD1, NEUROG2, NFE2L2, NKX6-1, NR2C2, OLIG2, PAX6, PDX1, PGR, RBPJ, REST, RORC, RUNX1, SF1, SMAD3, STAT4, TAL1, TCF4, TEAD3, TP53, TP73, TRIM63, TRPS1, TWIST2, VDR, WT1, ZFP57, ZIC1, ZNF263, ZNF467, ZNF652, ZNF692
